Paper: PMC4070589 (part 3 of 3)
Gene lists read by software from the paper's tables and supplementary files (Rummagene). Names were converted to human gene symbols, whatever the organism studied; row order is not kept.

Column: NIHMS573166-supplement-9.xlsx-Supplementary_Table_4-Unnamed_1
Genes (210): ABCB1 ABCB4 ABI3 ACADL ACVR1B ADGRB3 AICDA ALG10 AMOTL1 ANGPTL6 ANKIB1 ANKRD11 ANKRD12 ANKRD28 APOA4 ARID2 ARL13A BCL9 BDP1 BPIFC BRINP3 C6 C7 C9orf78 CAP1 CC2D2B CCDC178 CCDC186 CDK5RAP2 CENPI CEP350 CEP89 CHEK2 CHIT1 CLCN4 CMYA5 CNNM2 CNTN5 CPNE4 CRNKL1 CTDSPL2 CTLA4 CTNND1 DDX18 DDX42 DDX46 DHRS1 DNAH10 DNAH5 DNAH7 DNAH8 DROSHA EFEMP1 EGFR EIF3A ELAC2 EPAS1 ERAL1 ERBB4 F8 FAM111B FAM184A FAM234A FAR2 FAXC FBXO28 FEZ1 FGD2 FHIP1A FRG1 GJA9 GOT1L1 GRIN3A GRM3 HELZ HEPHL1 HIRIP3 HNRNPUL1 HRH2 HTR2C IL38 IMP3 IQUB JARID2 KANSL1L KDR KIF13A KIF4A KLHL1 KLHL2 KMT2C KRT33A L3MBTL3 LAMA2 LGR6 LRAT LRP1 LRP2BP LRRC15 LRRC2 LRRC4C LRRTM3 MAP3K13 MAP3K19 MAPK11 MAPK14 MC2R MCM6 METTL18 MLPH MRPL40 MTMR4 MUC16 MUC4 MUCL3 MYBPC1 MYCBP2 MYO3A MYT1L N4BP2 NAA35 NBEA NBPF14 NELL1 NFATC3 NFE2L2 NFIB NRM NSMCE2 OR5K3 OR6Q1 OSCP1 PABIR2 PAM PAXIP1 PCDH9 PCDHA10 PDE11A PDZD2 PGBD2 PHTF1 PIK3CG PML POLQ POLR3A PPP1R10 PRDM2 PRPF40B PTPRZ1 RAI1 RAPGEF5 RASGRP3 RASSF2 RENBP RGS21 RICTOR RNF213 RTL3 SERPINA10 SF3A1 SH3YL1 SI SLC25A2 SLC9A4 SLCO5A1 SLFN13 SMG5 SMO SORBS2 SPAST SPECC1 SPHKAP SULF2 SUPT20HL2 TAAR8 TBC1D4 TDRKH TEX13B THSD7A TLR7 TMEM232 TOGARAM1 TOX4 TP53 TP53BP1 TRAK2 TRPC3 TTI1 TTN UNC93A USH2A USP18 USP26 VPS13D WDR26 WDR64 WDR87 WNK3 XIRP2 XRCC5 ZMYM1 ZNF182 ZNF221 ZNF34 ZNF391 ZNF480 ZNF540 ZNF560 ZNF714 ZNF831

Column: NIHMS573166-supplement-9.xlsx-Supplementary_Table_5-Supplementary_Table_5_Genes_for_targeted_capture_in_Frequency_Cohort_study
Genes (398): A2M ABCA13 ABCA3 ABCA7 ABCA8 ABCA9 ABCB1 ABCB4 ABCB5 ABCC12 ABCD1 ABHD13 ABI3 ACADL ACOT12 ACVR1B ADAM18 ADAM2 ADAMTS12 ADAMTS17 ADAMTSL4 ADCY10 ADCY8 ADD1 ADGRB1 ADGRB3 ADGRE3 ADGRV1 ADH4 ADRA2A AGMAT AGO1 AHNAK2 AHR AICDA AKAP6 AKAP9 ALG10 ALK ALPK3 AMIGO2 AMOTL1 ANAPC5 ANG ANGPTL1 ANGPTL6 ANK1 ANK2 ANKHD1 ANKIB1 ANKMY1 ANKRD11 ANKRD12 ANKRD28 ANKRD33 ANKRD50 AP1B1 AP2B1 APCDD1 APLNR APOA4 APOA5 ARHGAP29 ARHGAP31 ARHGEF17 ARID2 ARL13A ARMC1 ARPP21 ASPH ASPN ASTN1 ASTN2 ATAD2 ATF6 ATG7 ATP10D ATP11B ATP8B3 ATRNL1 ATXN7 B3GAT2 BANF1 BAP1 BAZ1A BBS12 BCAT1 BCL7B BCL9 BCO2 BCORL1 BDP1 BICD2 BIRC3 BPIFC BRF1 BRINP3 C10orf71 C18orf63 C3 C5AR1 C6 C7 C9orf43 C9orf78 CA2 CA7 CACNA1B CACNA1E CACNA2D1 CAMSAP3 CAP1 CASP8AP2 CBLB CBX4 CC2D2B CCDC137 CCDC178 CCDC185 CCDC186 CCDC33 CCDC50 CCDC93 CCER1 CCKAR CCNB1IP1 CCR2 CCT8L2 CD200R1 CDH10 CDH12 CDH13 CDH23 CDHR1 CDK11B CDK5RAP2 CDRT4 CEACAM18 CENPI CEP164 CEP192 CEP350 CEP78 CEP95 CETP CFAP70 CGN CHD1L CHD2 CHEK2 CHIT1 CHST11 CLCN4 CLCN6 CLEC4F CLEC6A CLIC5 CLN8 CLTC CMYA5 CNNM2 CNOT6L CNTN5 COBL COL11A1 COL12A1 COL22A1 COL24A1 COL4A4 COLEC12 COPS2 CPLANE1 CPLX3 CPNE4 CRACDL CRB1 CREBZF CRLF3 CRNKL1 CSK CSMD3 CSN1S1 CSTF2T CTC1 CTDSPL2 CTLA4 CTNNA3 CTNND1 CTSK CTSO CUBN CWC27 CWF19L2 CXCR1 CXorf66 CYLC2 CYP27C1 CYP2J2 CYP7B1 DCAF11 DCAF4L2 DDAH2 DDX1 DDX18 DDX4 DDX42 DDX46 DDX5 DGKB DHRS1 DHX32 DHX33 DIAPH3 DIP2B DISP2 DKK2 DLL4 DMD DMRT2 DMXL1 DMXL2 DNAH10 DNAH5 DNAH6 DNAH7 DNAH8 DNAH9 DNAI1 DNMT1 DQX1 DROSHA DSCAML1 DSP DSPP EAPP EDARADD EFCAB13 EFEMP1 EFEMP2 EGFR EIF3A EIF3H ELAC2 EMILIN2 ENOX2 ENPP1 ENPP3 ENTPD4 EP300 EPAS1 EPHA4 EPHA7 EPHB1 EPHB6 EPPK1 ERAL1 ERBB4 ERCC2 ERICH6 ERMN ERP44 EVC2 EXOC1 F8 FADS3 FAM111B FAM135B FAM169A FAM184A FAM47A FAM91A1 FAN1 FAR2 FASTKD1 FAT1 FAT2 FAT3 FAXC FBN1 FBN2 FBXL18 FBXL2 FBXO28 FBXO46 FCHSD2 FEZ1 FGD2 FHIP1A FILIP1L FLNC FLT1 FMN1 FMN2 FMOD FN1 FNDC1 FNIP1 FOXC1 FSIP2 FTSJ3 FZD10 FZD3 FZD6 GABRG2 GARNL3 GATAD2B GBP7 GBX2 GOLGB1 GPR37 GPR39 GRIN3A GRK3 ICE1 IDNK IGSF10 IMPG2 INAVA INSYN2B KDM6A KIF14 LPIN2 LRP1 LRRIQ3 LRRK2 MAB21L1 MCF2 MCMDC2 MEIOC MICA MIDEAS MUC16 MUC2 MUC5B MUCL3 MYCBP2 MYH8 NCOR2 NFE2L2 NOTCH1 NRG3 NRXN1 NXPE1 OAF OBSCN PABIR2 PAPLN PCDH9 PCDHB5 PCLO PHAF1 PLXNA1 PPM1N PRDM9 PRRC2A PTPRD RICTOR RIMS2 SCD5 SECISBP2L SELENBP1 SELENOI SHANK1 SHOC1 SLC25A2 SLTM SPAG9 SPATA31D4 SPATA31F1 SPTB SRCAP SUPT20HL2 TACC2 TAF1L TANGO2 TASOR2 TBC1D1 TET1 THSD7A TMEM106A TMEM184A TNNI3K TOGARAM1 TOLLIP TP53 TRAPPC13 TTN VPS13B VPS35L WDR87 XIRP2 ZFAT ZFP42 ZFP62 ZNF107 ZNF211 ZNF717 ZNF750

Column: NIHMS573166-supplement-9.xlsx-Supplementary_Table_5-Unnamed_5
Genes (396): ADGRA2 ADGRG4 AFDN ARHGEF28 BLTP1 CEP162 CNOT9 FAM234A GC GCFC2 GCLC GDPD4 GIMAP4 GJA9 GK2 GNAO1 GOLM1 GOT1L1 GPBAR1 GPHN GPR37L1 GPR88 GPRIN3 GRHL1 GRIA2 GRIK2 GRM1 GRM3 GSTM1 GTF3C4 GULP1 H1-2 H1-8 H2AC11 H2AC20 H2BC18 H4C1 HAND2 HAPLN1 HARS1 HCLS1 HCN2 HDAC9 HECTD1 HEG1 HELZ HEPHL1 HERC6 HERPUD2 HHAT HHIPL2 HIRA HIRIP3 HLA-DOA HLF HMCN1 HNRNPUL1 HOXB2 HPS5 HRH2 HSF4 HSPBAP1 HTR1B HTR2C HTRA1 HUWE1 HYDIN IFT172 IKBIP IKZF2 IL16 IL19 IL38 IMP3 INTS9 IPO4 IPO9 IQGAP1 IQUB ITGA7 ITGAL JADE1 JAGN1 JARID2 KANSL1L KBTBD12 KCND3 KCNG1 KCNH4 KCNJ12 KCNQ2 KCNT2 KDM2B KDR KIF11 KIF13A KIF4A KIF5B KL KLHDC7A KLHL1 KLHL2 KLHL20 KLHL24 KLHL27 KLHL3 KNTC1 KPNA1 KPNB1 KRT33A KRTAP10-1 KRTAP15-1 KYNU L3MBTL3 LAMA2 LAMA3 LAMA4 LAMB2 LAMB4 LBX1 LCT LGI1 LGR6 LILRB1 LIN7B LINS1 LMNTD1 LRAT LRP1B LRP2 LRP2BP LRRC15 LRRC2 LRRC4C LRRC61 LRRN2 LRRTM3 LRRTM4 LTBP3 LTN1 LYZ MAB21L2 MACF1 MAGEC1 MAGEC3 MAP1S MAP2 MAP3K13 MAP3K15 MAP7D1 MAPK11 MAPK14 MARCHF4 MARCHF5 MAST4 MATN4 MC1R MC2R MCC MCCC2 MCM3AP MCM6 MCOLN1 ME3 MED1 MED13 MED13L MEF2C MERTK METTL18 MGAM MGAT4C MGAT5 MICAL2 MKI67 MKRN3 MLLT10 MLPH MLX MLXIP MMRN1 MRC2 MRPL20 MRPL28 MRPL40 MTERF3 MTHFR MTMR4 MTOR MUC17 MUC4 MUC6 MYBPC1 MYH15 MYH4 MYH6 MYO16 MYO18B MYO3A MYO9A MYOG MYRIP MYT1L N4BP2 N4BP3 NAA35 NACA NALCN NAV1 NAV3 NBEA NBPF14 NCKAP1 NCKIPSD NCOA2 NDOR1 NEDD4 NEFM NEK10 NELL1 NEU4 NEURL4 NF1 NFAT5 NFATC3 NFE2L3 NFIB NFXL1 NISCH NKX2-3 NLGN1 NLRC4 NLRP1 NMBR NMD3 NNMT NPAS4 NPHS2 NPR1 NRAP NRM NSFL1C NSMCE2 NUFIP2 NUP210 OCA2 OR10J5 OR1F1 OR2A12 OR2B2 OR2L3 OR2M2 OR4D11 OR4D6 OR4F15 OR4L1 OR51F2 OR52E2 OR5K3 OR6Q1 OR6X1 OR7A10 OR8B8 ORC5 OSCP1 OTOA OTOGL OXR1 PABPC3 PAM PAMR1 PAN2 PASD1 PCDH10 PCDH11X PCDH20 PCDHA10 PCDHA2 PCDHA4 PCDHB1 PCDHGB1 PCSK4 PCSK5 PDE11A PDE3B PDE6C PDHA2 PDZD2 PDZRN3 PGBD2 PGM2L1 PHF3 PHKB PHTF1 PIGK PIK3C2A PIK3CG PIP5K1B PITPNM3 PITRM1 PIWIL3 PJA1 PKM PKN3 PLA2G7 PLAG1 PLCH2 PLEC PLEKHD1 PLIN1 PLOD1 PLPPR4 PLSCR2 PLXDC1 PLXNA4 PML PNMA8A POLD2 POLQ POLR3A PPFIA1 PPFIA2 PPM1J PPP1R10 PPP1R12B PPP1R7 PPP4R1 PRAMEF2 PRDM2 PRIMA1 PRKD1 PROX1 PRPF40B PRR5L PRRC2C PTCHD4 PTEN PTGER1 PTGIS PTK7 PTPN13 PTPN22 PTPRK PTPRZ1 PUS3 PXN PYROXD2 QRSL1 RAB40A RABGAP1L RAI1 RALGAPB RALGDS RALY RANBP17 RAP1B RAPGEF5 RASGRP3 RASL10B RASSF2 RB1 RBL2 RBM12B RBM25 RCOR3 RECQL RENBP RERE RGS2 RGS20 RGS21 RHAG RHBDD2 RIC1 RLN1 RNF139 RNF175 RNF213 RNF216 ROBO2 RP1 RP1L1 RPLP0 RPS6KA6 RRM2 RSF1 RTKN RTL6 RUNDC3B SALL3 SAMD9L SBK2 SCG2 SCN11A SCN5A VIRMA

Column: NIHMS573166-supplement-9.xlsx-Supplementary_Table_5-Unnamed_10
Genes (395): ABL1 AFF2 AKT1 AKT2 AMER1 APC ARHGAP26 ARID1A ASXL1 ATAD2 ATM ATRX BCL6 BCOR BLM BMPR1A BRAF BRCA1 BRCA2 BRIP1 BTRC BUB1B CARD11 CBL CBLC CCNE1 CD33 CD79A CD79B CDC73 CDH1 CDK12 CDK4 CDKN2C CEBPA CEMIP2 CFAP251 CIC CREBBP CRLF2 CTNNB1 CYLD DAXX DDB2 DICER1 DNAAF10 DNM2 DNMT3A ECT2L ERBB2 ERCC3 ERCC4 ERCC5 EXT1 EXT2 EZH2 FANCA FANCC FANCD2 FANCE FANCF FANCG FAS FBXO11 FBXW7 FGFR2 FGFR3 FH FLT3 FOXL2 FUBP1 FYRD1 GATA1 GATA2 GATA3 GNA11 GNAQ GNAS GOPC GPC3 H3-3A HNF1A HRAS IDH1 IDH2 IKZF1 IL6ST IL7R ITPRID2 JAK1 JAK2 JAK3 JUN KDM5C KIAA1549 KIT KLF6 KMT2A KMT2C KRAS LMO1 MAP2K4 MAP3K19 MAP3K4 MAP3K9 MDM2 MDM4 MED12 MEN1 MET MITF MLH1 MPL MSH2 MSH6 MUTYH MYC MYCL MYCN MYD88 NF2 NHERF1 NKX2-1 NOTCH2 NPM1 NRAS NUDT2 OMA1 PALB2 PAX5 PBRM1 PDGFRA PHF6 PHOX2B PIK3CA PIK3R1 PMS1 PMS2 PPP2R1A PRDM1 PRF1 PRKAR1A PTCH1 PTPN11 RECQL4 REL RET RTL3 SBDS SCN7A SDHAF2 SDHB SDHC SDHD SEC14L3 SEC14L5 SEC22B SEC62 SELENOO SEMA3A SEMA4C SENP3 SERPINA10 SERPINB4 SETD2 SF3A1 SF3B1 SH3YL1 SHANK2 SHCBP1 SHROOM3 SI SIAH3 SIGLEC10 SIN3A SIPA1L2 SKA2 SLC1A2 SLC22A23 SLC26A7 SLC26A8 SLC2A7 SLC38A12 SLC39A13 SLC43A2 SLC4A10 SLC4A3 SLC4A8 SLC5A4 SLC8A1 SLC9A4 SLCO1A2 SLCO1C1 SLCO5A1 SLFN13 SMAD4 SMARCA1 SMARCA4 SMARCB1 SMG5 SMO SMTNL2 SMYD4 SNTB2 SNTG2 SNX31 SNX32 SOCS1 SON SORBS2 SOX2 SPAG1 SPANXN2 SPAST SPECC1 SPEF2 SPEN SPHKAP SPTLC2 SRD5A2 SRSF2 STAM STK11 STK38 STRN3 SUFU SULF2 SUV39H2 SYNE1 SYNE2 SYNJ1 SYNM SZT2 TAAR8 TACR2 TARS3 TATDN1 TATDN2 TAX1BP1 TBC1D4 TBL1Y TDRD3 TDRKH TEAD4 TECTA TEKT4 TENT5C TESK1 TET2 TEX13B TEX2 TFAP2B TFEC TG THOC1 THPO THSD4 TIPARP TLR7 TMED8 TMEM119 TMEM177 TMEM232 TMEM39B TNF TNFAIP3 TNFRSF12A TNFRSF14 TNIK TNKS TNN TNRC6C TOX4 TP53BP1 TPR TPTE TRAIP TRAK2 TRAPPC8 TRHDE TRIM10 TRIM33 TRIM34 TRIM37 TRIM60 TRIO TRIP10 TRPC3 TRPM6 TSC1 TSC2 TSHR TSPAN10 TSR1 TST TTBK2 TTC21B TTC28 TTI1 TTLL12 U2AF1 UBE2O UBE2Q1 UBN1 UFC1 UFL1 UHRF1 UNC13D UNC79 UNC80 UNC93A URB1 USH2A USP18 USP24 USP26 USP29 USP31 UTP15 VANGL2 VASH1 VCAN VCPIP1 VHL VPS13D VRK3 VSIG8 VWC2L WAS WDR26 WDR64 WDR70 WEE1 WFDC10B WHAMM WIPF1 WNK3 WRN WT1 WWC3 XPA XPC XPO1 XPO5 XRCC5 XRN2 YME1L1 ZBBX ZBTB22 ZC3H11A ZC3H14 ZC3H6 ZC3H7B ZDHHC22 ZFHX3 ZFHX4 ZFP69B ZFP82 ZKSCAN7 ZMYM1 ZNF134 ZNF160 ZNF165 ZNF180 ZNF182 ZNF185 ZNF189 ZNF207 ZNF215 ZNF221 ZNF229 ZNF24 ZNF337 ZNF34 ZNF365 ZNF391 ZNF429 ZNF518A ZNF540 ZNF554 ZNF560 ZNF583 ZNF626 ZNF629 ZNF714 ZNF749 ZNF761 ZNF799 ZNF831 ZNF835 ZNF836 ZNF98 ZNF99 ZRSR2 ZSCAN18

Column: NIHMS573166-supplement-9.xlsx-Supplementary_Table_6-Unnamed_2
Genes (678): A2M ABCA13 ABCA3 ABCA8 ABCA9 ABCB1 ABCB4 ABCB5 ABCC12 ABHD13 ADAM2 ADAMTS12 ADAMTSL4 ADCY10 ADCY8 ADD1 ADGRB3 ADGRG4 ADGRV1 ADRA2A AFDN AGO1 AHNAK2 AKAP6 AKAP9 ALK AMER1 AMOTL1 ANAPC5 ANK2 ANKIB1 ANKMY1 ANKRD11 ANKRD12 ANKRD50 AP2B1 APC APCDD1 APLNR APOA4 ARHGAP26 ARHGAP29 ARHGAP31 ARHGEF17 ARHGEF28 ARID1A ARID2 ARPP21 ASPH ASPN ASTN1 ASTN2 ASXL1 ATAD2 ATM ATP10D ATP11B ATRNL1 ATRX ATXN7 BAP1 BAZ1A BCL6 BCL9 BCO2 BCOR BCORL1 BDP1 BLTP1 BPIFC BRAF BRCA2 BRINP3 BRIP1 BUB1B C10orf71 C6 C7 CA2 CACNA1B CACNA1E CASP8AP2 CBLC CCDC178 CCDC185 CCDC50 CCDC93 CCT8L2 CDH1 CDH10 CDH12 CDH23 CDK11B CDK12 CDK5RAP2 CDKN2A CEMIP2 CENPI CEP162 CEP192 CEP350 CEP95 CFAP70 CHD1L CHD2 CHEK2 CHST11 CIC CLIC5 CLTC CMYA5 CNOT6L CNTN5 COBL COL11A1 COL12A1 COL22A1 COL4A4 CPLANE1 CRACDL CRB1 CREBBP CRLF3 CSMD3 CSN1S1 CTC1 CTNNA3 CTNND1 CUBN CWC27 CYLC2 CYLD CYP27C1 CYP2J2 CYP7B1 DCAF11 DCAF4L2 DDX1 DDX4 DGKB DIAPH3 DICER1 DLL4 DMD DMXL1 DMXL2 DNAH10 DNAH5 DNAH6 DNAH7 DNAH8 DNAH9 DNAI1 DNMT1 DNMT3A DROSHA DSP DSPP EFEMP1 EIF3A EIF3H EMILIN2 ENOX2 ENPP1 EP300 EPAS1 EPHA4 EPHA7 EPPK1 ERBB4 ERCC4 ERICH6 F8 FAM111B FAM135B FAM169A FAM184A FAM47B FAM47C FAN1 FANCA FANCC FANCD2 FANCE FAR2 FASTKD1 FAT1 FAT2 FAT3 FBN1 FBN2 FBXO11 FBXW7 FCHSD2 FGFR2 FILIP1L FLCN FLNC FLT1 FLT3 FMN2 FN1 FNDC1 FNIP1 FSIP2 FTSJ3 FUBP1 FYRD1 FZD3 FZD6 GBP7 GCFC2 GCLC GDPD4 GK2 GNAS GOLGB1 GPC3 GPHN GPR39 GRIA2 GRIA3 GRIK2 GRIN3A GRK3 GRM3 GSTM5 H1-2 H2AC11 H2AC14 H2AC6 H2BC18 H2BC9 HAND2 HDAC9 HECTD1 HEG1 HELZ HEPHL1 HERC6 HIRA HMCN1 HNRNPUL1 HOXA2 HPS5 HSPBAP1 HTRA1 HUWE1 HYDIN ICE1 IFT172 IGSF10 IKBIP IKZF1 IMPG2 IQUB ITGAL ITPRID2 JADE1 JAK1 KANSL1L KCNT2 KDM6A KDR KIAA1549 KIF13A KIF14 KIF4A KIF4B KIF5B KIT KL KLHDC7A KLHL1 KLHL2 KLHL20 KMT2A KMT2C KRTAP15-1 L3MBTL3 LAMA2 LAMA3 LAMA4 LAMB2 LAMB4 LCT LGR6 LILRA3 LILRB1 LMNTD1 LPIN2 LRP1 LRP1B LRP2 LRRC4C LRRIQ3 LRRK2 LRRN2 LRRTM3 LTN1 MAB21L1 MAB21L2 MACF1 MAGEC1 MAGEC3 MAP2 MAP3K13 MAP3K15 MAP3K19 MAST4 MATN4 MC2R MCC MCF2 MCM3AP MED13 MED13L MERTK MET METTL18 MGAM MGAT4C MICAL2 MIDEAS MITF MKI67 MLH1 MLLT10 MLXIP MMRN1 MSH6 MTMR4 MUC16 MUC17 MUC2 MUC4 MUC5B MUC6 MUCL3 MUTYH MYCBP2 MYH1 MYH13 MYH15 MYH2 MYH4 MYH6 MYH8 MYO16 MYO18B MYO3A MYO9A MYT1L N4BP2 NACA NACA2 NALCN NAV1 NAV3 NBEA NBN NBPF1 NCOA2 NCOR2 NELL1 NEURL4 NF1 NF2 NFAT5 NFE2L2 NFE2L3 NHERF1 NLGN1 NLRP1 NMBR NOTCH1 NOTCH2 NPAS4 NPM1 NPR1 NRAP NRG3 NRXN1 NUFIP2 NXPE1 NXPE2 OBSCN OCA2 OR2B2 OR2B6 OR2L2 OR4D11 OR4D9 OR5K3 OR7A10 OR7A17 ORC5 OSCP1 OTOGL OXR1 PABPC3 PALB2 PASD1 PAX5 PBRM1 PCDH10 PCDH11X PCDH11Y PCDH20 PCDH9 PCDHA1 PCDHA12 PCDHA2 PCDHA3 PCDHA6 PCDHB1 PCDHB15 PCDHB9 PCDHGB1 PCLO PDE11A PDE3B PDHA2 PDZD2 PDZRN3 PGBD2 PGM2L1 PHAF1 PHF3 PHF6 PHKB PHOX2B PHTF1 PIK3CA PIK3CG PIP5K1B PIWIL3 PKN3 PLAG1 PLCH2 PLEC PLPPR4 PLXDC1 PLXNA1 PLXNA2 PLXNA4 PML PMS1 PNMA8A POLQ POLR3A PPFIA1 PPFIA2 PPM1J PPP1R12B PPP2R1A PRDM2 PRDM9 PRKD1 PROX1 PRPF40B PRRC2A PRRC2C PTCH1 PTCHD4 PTEN PTPN11 PTPN13 PTPN22 PTPRD PTPRK PTPRZ1 PXN RAB40AL RAI1 RANBP17 RAPGEF5 RASGRP3 RB1 RCOR3 RECQL4 REL RENBP RERE RGS21 RHAG RIMS2 RLN1 RNF213 RP1 RP1L1 RPLP0 RPS6KA6 RSF1 RUNDC3B SAMD9L SCN11A SCN5A SCN7A SDHAF2 SDHD SEC14L3 SEC22B SECISBP2L SEMA4C SF3A1 SF3B1 SH3YL1 SHANK2 SHOC1 SHROOM3 SI SIPA1L2 SKA2 SLC22A23 SLC26A7 SLC26A8 SLC43A2 SLC4A10 SLC4A3 SLC5A4 SLC8A1 SLC9A4 SLCO1A2 SLCO5A1 SLFN11 SLTM SMARCA4 SMARCB1 SMG5 SNTB2 SNX32 SON SORBS2 SOX3 SPAG1 SPAST SPATA31D1 SPECC1 SPEF2 SPEN SPHKAP SPTB SPTLC2 SRCAP STK11 STRN3 SUPT20HL2 SUV39H2 SYNE1 SYNE2 SYNM SZT2 TAAR8 TAF1 TASOR2 TAX1BP1 TECTA TEKT4 TENT5C TESK1 TET2 TFAP2A TFAP2B TFEC TG THOC1 THSD7A TIPARP TLR7 TMEM119 TMEM177 TMEM232 TNIK TNKS TOGARAM1 TP53 TP53BP1 TPR TPTE TPTE2 TRAIP TRAPPC8 TRHDE TRIM10 TRIM37 TRIO TRIP10 TRPC3 TRPM6 TSC1 TSC2 TTC21B TTLL12 TTN U2AF1 UBN1 UHRF1 UNC79 UNC80 URB1 USH2A USP24 UTY VCAN VCPIP1 VIRMA VPS13B VPS13D VPS35L WDR64 WDR70 WEE1 WFDC10A WHAMM WNK3 WRN WWC3 XIRP2 XPO5 ZBBX ZC3H11A ZC3H6 ZC3H7B ZFAT ZFHX3 ZFHX4 ZFP69B ZMYM1 ZNF100 ZNF107 ZNF160 ZNF17 ZNF189 ZNF207 ZNF208 ZNF211 ZNF215 ZNF221 ZNF230 ZNF253 ZNF257 ZNF304 ZNF347 ZNF391 ZNF418 ZNF429 ZNF431 ZNF442 ZNF443 ZNF518A ZNF547 ZNF548 ZNF560 ZNF629 ZNF665 ZNF669 ZNF676 ZNF708 ZNF716 ZNF717 ZNF729 ZNF749 ZNF750 ZNF761 ZNF776 ZNF792 ZNF813 ZNF816 ZNF816-ZNF321P ZNF823 ZNF831 ZNF836 ZNF845 ZNF85 ZNF91 ZNF92 ZNF99

Column: NIHMS573166-supplement-9.xlsx-Supplementary_Table_9b-Supplementary_Table_9b_GO_Pathway_Enrichment_Analysis
Genes (48): AICDA ARID1A ARID2 ATXN7 BAP1 BAZ1A BCORL1 BRCA2 CBX4 CENPI CHD1L CREBBP DNAAF10 DNMT1 DNMT3A EP300 GTF3C4 HDAC9 HIRA HSF4 HUWE1 IKZF1 JADE1 JAK2 JARID2 KDM2B KDM6A KMT2A KMT2C L3MBTL3 NPM1 PAX5 PBRM1 PML RB1 RBL2 RERE RSF1 SMARCA1 SMARCB1 SRCAP SUV39H2 TAF1L TDRD3 TET1 TP53 UBN1 UHRF1

Column: NIHMS573166-supplement-9.xlsx-Supplementary_Table_9b-Unnamed_2
Genes (48): AICDA ARID1A ARID2 ATXN7 BAP1 BAZ1A BCORL1 BRCA2 CBX4 CENPI CHD1L CREBBP DNAAF10 DNMT1 DNMT3A EP300 GTF3C4 HDAC9 HIRA HSF4 HUWE1 IKZF1 JADE1 JAK2 JARID2 KDM2B KDM6A KMT2A KMT2C KMT2D L3MBTL3 NPM1 PAX5 PBRM1 PML RB1 RBL2 RERE RSF1 SMARCA1 SMARCB1 SRCAP SUV39H2 TAF1L TDRD3 TET1 TP53 UBN1

Column: NIHMS573166-supplement-9.xlsx-Supplementary_Table_11-Unnamed_2
Genes (415): A2M ABCA13 ABCA8 ABCA9 ABCB1 ABCB4 ABCB5 ABHD13 ADAM18 ADAM2 ADAMTS12 ADGRG4 ADGRV1 ADH4 AHNAK2 AKAP6 AKAP9 ALG10 ALK ANAPC5 ANK1 ANK2 ANKIB1 ANKRD11 APC APCDD1 ARHGAP29 ARHGAP31 ARID1A ARID2 ARPP21 ASXL1 ATAD2 ATM ATRNL1 BAP1 BCL6 BCL9 BCORL1 BDP1 BMPR1A BPIFC BRAF BRCA1 BRCA2 BRINP3 BRIP1 C10orf71 C6 C7 CACNA1B CARD11 CBL CC2D2B CCDC178 CCDC93 CCT8L2 CDH1 CDH10 CDH23 CDK5RAP2 CEMIP2 CEP192 CEP350 CFAP251 CFAP70 CGN CHD2 CIC CLCN4 CLN8 CMYA5 CNTN5 COBL COL11A1 COL12A1 COL22A1 COL24A1 CPLANE1 CRB1 CSK CSMD3 CSN1S1 CTC1 CTNNA3 CUBN CWF19L2 CYLD CYP7B1 DDX42 DIP2B DISP2 DMD DMXL2 DNAH10 DNAH5 DNAH6 DNAH7 DNAH8 DNAH9 DNAI1 DNMT1 DQX1 DROSHA DSP DSPP EDARADD EFCAB13 EGFR ELAC2 EMILIN2 ENPP3 EP300 EPAS1 EPHA4 EPHA7 EPHB1 EPHB6 EPPK1 ERBB2 ERCC3 ERCC4 EXT1 FAM135B FAM184A FANCA FANCC FAT1 FAT2 FAT3 FBN2 FBXO11 FH FILIP1L FLT1 FLT3 FMN1 FMN2 FMOD FN1 FNDC1 FSIP2 FUBP1 GARNL3 GATAD2B GDPD4 GOLGB1 GOT1L1 GPR37 GPRIN3 GRIK2 GRM1 GRM3 GTF3C4 H2AC20 HECTD1 HELZ HEPHL1 HHAT HIRA HMCN1 HNRNPUL1 HPS5 HSPBAP1 HUWE1 HYDIN IFT172 IGSF10 IKZF1 IKZF2 IL16 IMPG2 INSYN2B INTS9 IPO9 IQUB ITGAL ITPRID2 JADE1 JAK1 KBTBD12 KCNG1 KCNT2 KDM6A KIF14 KIT KLHL1 KMT2C LAMA2 LAMA3 LAMB2 LCT LGI1 LGR6 LINS1 LMNTD1 LRP1 LRP1B LRP2 LRRC15 LRRIQ3 LRRK2 LRRTM4 MAP1S MAP3K13 MAP3K15 MAP3K19 MATN4 MC2R MCM3AP MCOLN1 MED1 MED12 MED13 MED13L MERTK MGAM MGAT4C MGAT5 MITF MKI67 MKRN3 MLLT10 MMRN1 MRPL20 MTERF3 MTMR4 MTOR MUC16 MUC17 MUC2 MUC4 MUC5B MUC6 MUCL3 MYBPC1 MYCBP2 MYH4 MYH6 MYH8 MYO18B MYO3A MYO9A MYT1L NAA35 NALCN NBEA NDOR1 NEFM NEK10 NELL1 NF1 NFE2L2 NLGN1 NLRP1 NOTCH1 NOTCH2 NRAP NRG3 NUP210 NXPE1 OBSCN OR4D11 OR5K3 OR6Q1 OR7A10 OR8B8 OSCP1 OTOA OTOGL OXR1 PALB2 PAN2 PASD1 PCDH11X PCDH20 PCDH9 PCLO PCSK5 PDE3B PDE6C PDZD2 PDZRN3 PHF3 PIK3CA PIWIL3 PLAG1 PLEC PLPPR4 PLSCR2 PLXNA1 PLXNA4 PMS1 PPFIA2 PPM1J PPP2R1A PRDM2 PRDM9 PRF1 PRKD1 PRRC2A PRRC2C PTEN PTPN22 PTPRK PTPRZ1 PXN RALGAPB RANBP17 RASGRP3 RASL10B RECQL4 RGS20 RICTOR RIMS2 RNF213 RNF216 RP1 RP1L1 RPS6KA6 RSF1 RUNDC3B SALL3 SAMD9L SCN5A SDHD SEC14L3 SEC14L5 SEC22B SECISBP2L SELENOO SENP3 SHANK2 SI SIN3A SIPA1L2 SLC4A10 SLC5A4 SLC8A1 SLC9A4 SLCO1C1 SMARCA4 SON SPATA31D4 SPATA31F1 SPEN SPHKAP SUFU SYNE1 SYNE2 TACC2 TACR2 TAF1L TARS3 TASOR2 TBC1D4 TENT5C TEX2 TG THPO THSD7A TIPARP TMEM232 TNIK TNN TNRC6C TP53 TP53BP1 TPR TPTE TRHDE TRIO TTBK2 TTN UBN1 UNC79 UNC80 UNC93A URB1 USH2A USP24 USP26 USP31 VCAN VCPIP1 VIRMA VPS13B VPS35L VSIG8 WDR64 WDR87 XIRP2 YME1L1 ZC3H14 ZFAT ZFHX3 ZFHX4 ZFP42 ZFP82 ZKSCAN7 ZNF107 ZNF134 ZNF185 ZNF189 ZNF34 ZNF365 ZNF540 ZNF554 ZNF717 ZNF761 ZNF799 ZNF831 ZNF836 ZNF98 ZSCAN18
